Paper: PMC11429252
Gene lists read by software from the paper's tables and supplementary files (Rummagene). Names were converted to human gene symbols, whatever the organism studied; row order is not kept.

Column: biology-13-00692.nxml-Table_1-TLR
Genes (7): TLR10, TLR3, TLR4, TLR5, TLR7, TLR8, TLR9
